Paper: PMC4932839
Gene lists read by software from the paper's tables and supplementary files (Rummagene). Names were converted to human gene symbols, whatever the organism studied; row order is not kept.

Column: v1.xml-Table_1-Histone_Acetytransferases
Genes (5): KAT2A KAT6A KAT6B KAT7 KAT8

Column: v1.xml-Table_2-Histone_Lysine_Methyltransferases
Genes (5): ASH1L KMT2A NSD2 NSD3 SETD2

Column: v1.xml-Table_2-Unnamed_4
Genes (6): EHMT1 EHMT2 SETDB1 SETDB2 SUV39H1 SUV39H2

Column: v1.xml-Table_2-Unnamed_5
Genes (15): PRDM10 PRDM11 PRDM12 PRDM13 PRDM14 PRDM15 PRDM16 PRDM2 PRDM4 PRDM5 PRDM6 PRDM7 PRDM8 PRDM9 SETMAR

Column: v1.xml-Table_2-Unnamed_6
Genes (9): KMT2E KMT5A KMT5C PRDM1 SETD3 SETD4 SETD5 SETD6 SETD7

Column: v1.xml-Table_3-Complex
Genes (7): BANF1 DNAH8 SMARCB1 SMARCC1 SMARCC2 SMARCE1 SS18

Column: v1.xml-Table_3-SWI_SNF
Genes (7): ARID2 BRD7 PBRM1 SMARCB1 SMARCC1 SMARCC2 SMARCE1

Column: v1.xml-Table_4-Unnamed_7
Genes (5): BAZ1B DEK MYBBP1A SF3B1 SMARCA5

Column: v1.xml-Table_6-Complex
Genes (10): ACTL6A DNAH8 INO80 INO80B INO80C INO80E MCRS1 NFRKB UCHL5 YY1

Column: v1.xml-Table_6-INO80
Genes (11): ACTL6A BRD8 DMAP1 ING3 INO80 MORF4L1 MORF4L2 MRGBP TRRAP VPS72 YEATS4

Column: v1.xml-Table_6-Unnamed_2
Genes (5): ACTL6A DMAP1 SRCAP VPS72 YEATS4
